Gene lists read by software from the paper's tables and supplementary files (Rummagene). Names were converted to human gene symbols, whatever the organism studied; row order is not kept.

Genes (10): AQP4 CD74 G3BP1 GFAP IFIT2 ISG15 ITGA6 MAP2 MX1 SOX9
Column: fimmu-15-1458967.nxml-Table_1-Antibody

Genes (573): ABCB1 ABCF1 ABL1 ADA AHR AICDA AIRE ALAS1 APP ARG1 ARG2 ARHGDIB ATG10 ATG12 ATG16L1 ATG5 ATG7 ATM B2M B3GAT1 BATF BATF3 BAX BCAP31 BCL10 BCL2 BCL2L11 BCL3 BCL6 BID BLNK BST1 BST2 BTK BTLA C1QA C1QB C1QBP C1R C1S C2 C3 C4BPA C5 C6 C7 C8A C8B C8G C9 CAMP CARD9 CASP1 CASP10 CASP2 CASP3 CASP8 CCL11 CCL13 CCL15 CCL16 CCL18 CCL19 CCL2 CCL20 CCL22 CCL23 CCL24 CCL26 CCL3 CCL4 CCL5 CCL7 CCL8 CCND3 CCR1 CCR10 CCR2 CCR5 CCR6 CCR7 CCR8 CCRL2 CD14 CD160 CD163 CD164 CD19 CD1A CD1D CD2 CD209 CD22 CD24 CD244 CD247 CD27 CD274 CD276 CD28 CD34 CD36 CD3D CD3E CD4 CD40 CD40LG CD44 CD46 CD48 CD5 CD53 CD55 CD58 CD59 CD6 CD7 CD70 CD74 CD79A CD79B CD80 CD81 CD82 CD83 CD86 CD8A CD8B CD9 CD96 CD99 CDH5 CDKN1A CEACAM1 CEACAM6 CEACAM8 CEBPB CFB CFD CFH CFI CFP CHUK CIITA CISH CLEC4A CLEC4E CLEC5A CLEC6A CLEC7A CLU CMKLR1 CR1 CR2 CRADD CSF1 CSF1R CSF2 CSF2RB CSF3R CTNNB1 CTSC CTSG CTSS CUL9 CX3CL1 CX3CR1 CXCL1 CXCL10 CXCL11 CXCL12 CXCL13 CXCL2 CXCL8 CXCL9 CXCR1 CXCR2 CXCR3 CXCR4 CXCR6 CYBB DEFB1 DEFB103A DEFB103B DEFB4A DPP4 DUSP4 EBI3 EDNRB EEF1G EGR1 EGR2 ELP1 ENTPD1 EOMES ETS1 FADD FAS FCAR FCER1A FCER1G FCGR2A FCGR2B FCGRT FKBP5 FN1 FOXP3 FYN G6PD GAPDH GATA3 GBP1 GBP5 GFI1 GNLY GP1BB GPI GPR183 GUSB GZMA GZMB GZMK HAMP HAVCR2 HFE HLA-A HLA-B HLA-C HLA-DMA HLA-DMB HLA-DOB HLA-DPA1 HLA-DPB1 HLA-DQA1 HLA-DQB1 HLA-DRA HLA-DRB1 HLA-DRB3 HPRT1 HRAS ICAM1 ICAM2 ICAM3 ICAM4 ICAM5 ICOS ICOSLG IDO1 IFI16 IFI35 IFIH1 IFIT2 IFITM1 IFNA2 IFNAR1 IFNAR2 IFNB1 IFNG IFNGR1 IFNL1 IFNL2 IGF2R IKBKB IKBKE IKBKG IKZF1 IKZF2 IKZF3 IL10 IL10RA IL11RA IL12A IL12B IL12RB1 IL13 IL13RA1 IL15 IL16 IL17A IL17B IL17F IL18 IL18R1 IL18RAP IL19 IL1A IL1B IL1R1 IL1R2 IL1RAP IL1RN IL2 IL20 IL21 IL21R IL22 IL22RA2 IL23A IL23R IL26 IL27 IL2RA IL2RB IL2RG IL3 IL32 IL33R IL36R IL4 IL4R IL5 IL6 IL6R IL6ST IL7 IL7R IL9 ILF3 IRAK1 IRAK2 IRAK3 IRAK4 IRF1 IRF3 IRF4 IRF5 IRF7 IRF8 IRGM ITGA2B ITGA4 ITGA5 ITGA6 ITGAE ITGAL ITGAM ITGAX ITGB1 ITGB2 ITLN1 ITLN2 JAK1 JAK2 JAK3 KCNJ2 KIR3DL1 KIR3DL2 KIR3DL3 KIT KLRB1 KLRC1 KLRC2 KLRC3 KLRC4 KLRD1 KLRF1 KLRF2 KLRG1 KLRG2 KLRK1 LAG3 LAIR1 LAMP3 LCK LCP2 LEF1 LGALS3 LIF LILRA1 LILRA2 LILRA3 LILRA4 LILRA5 LILRA6 LILRB1 LILRB2 LILRB3 LILRB4 LILRB5 LITAF LTA LTB4R LTB4R2 LTBR LTF LY96 MAF MALT1 MAP4K1 MAP4K2 MAP4K4 MAPK1 MAPK11 MAPK14 MAPKAPK2 MARCO MASP1 MASP2 MBL2 MBP MCL1 MIF MME MR1 MRC1 MS4A1 MSR1 MUC1 MX1 MYD88 NCAM1 NCF4 NCR1 NFATC1 NFATC2 NFATC3 NFIL3 NFKB1 NFKB2 NFKBIA NFKBIZ NLRP3 NOD1 NOD2 NOS2 NOTCH1 NOTCH2 NT5E OAZ1 PAX5 PDCD1 PDCD1LG2 PDCD2 PDGFB PDGFRB PECAM1 PIGR PLA2G2A PLA2G2E PLAAT4 PLAU PLAUR PML POLR1B POLR1G POLR2A POU2F2 PPARG PPBP PPIA PRDM1 PRF1 PRKCD PSMB10 PSMB5 PSMB7 PSMB8 PSMB9 PSMC2 PSMD7 PTAFR PTGER4 PTGS2 PTK2 PTPN2 PTPN22 PTPN6 PYCARD RAF1 RAG1 RAG2 RELA RELB RORC RPL19 RTRAF RUNX1 S100A8 S100A9 S1PR1 SDHA SELE SELL SELPLG SERPING1 SH2D1A SIGIRR SKI SLAMF1 SLAMF6 SLAMF7 SLC2A1 SMAD3 SMAD5 SOCS1 SOCS3 SPP1 SRC STAT1 STAT2 STAT3 STAT4 STAT5A STAT5B STAT6 STING1 SYK TAGAP TAL1 TAP1 TAP2 TAPBP TBK1 TBP TBX21 TCF4 TCF7 TFRC TGFB1 TGFBI TGFBR1 TGFBR2 THY1 TICAM1 TIGIT TIRAP TLR1 TLR2 TLR3 TLR4 TLR5 TLR7 TLR8 TLR9 TNF TNFAIP3 TNFAIP6 TNFRSF10C TNFRSF11A TNFRSF13B TNFRSF13C TNFRSF14 TNFRSF17 TNFRSF1B TNFRSF4 TNFRSF8 TNFRSF9 TNFSF10 TNFSF11 TNFSF12 TNFSF13B TNFSF15 TNFSF4 TNFSF8 TOLLIP TP53 TRAF1 TRAF2 TRAF3 TRAF4 TRAF5 TRAF6 TUBB TYK2 UBE2L3 VCAM1 VTN XBP1 XCL1 XCR1 ZAP70 ZBTB16 ZEB1
Column: Table1.xlsx-pivottable-Unnamed_1

Paper: PMC11439716
